Source: Rummagene, which extracts columns of genes from supplementary tables. Genes are given as human symbols even where the study used another organism, and not in the table's order.

Genes (28): ACBD5, ALDH3A2, ANKRD6, APOD, ART4, BDH2, CTHRC1, DCLK1, DOK6, FNDC1, GLE1, GLUD2, GMEB1, GRP, IGFBP7, KIF11, LHX6, MAB21L2, MCEMP1, MRPL4, MTPAP, NAV3, PDXK, PEX5, POF1B, SUGT1, TRIM25, VHL
Column: 12885_2020_7493_MOESM5_ESM.docx-0-Table_S2_The_31_genes_of_prognosis_model
Caption: using the “AIC” value, 31 genes were chosen to establish a prognostic model (Table **S2**)  Additional file 5: Table S2. The 31 genes of prognosis model

Paper: PMC7640415
